Source: Rummagene, which extracts columns of genes from supplementary tables. Genes are given as human symbols even where the study used another organism, and not in the table's order.

Genes (8): MT-ND3 MT-ATP6 MT-CO2 MT-CO3 MT-CO1 MT-ND1 MT-ND4 MT-ND5
Column: elife-65488-supp1.docx-1-MT_gene
Caption: MEME Suite, and the top twenty hits with high confidence scores are listed in **Supplementary file 1B and C**  Supplementary tables.(A) List of oligonucleotides used in the study. (B) Prediction of Human LRPPRC binding sites within the human mitochondrial genome (NC_012920.1). The top twenty matches among both strands of the complete mitochondrial genome are shown. The p-values were calculated with the FIMO program and were used for ranking. (C) Prediction of zebrafish Lrpprc binding sites within the zebrafish mitochondrial genome (NC_002333.2). The top twenty matches among both strands of the complete mitochondrial genome are shown. The p-values were calculated with the FIMO program and were used for ranking

Paper: PMC9859037
